Paper: PMC11706602
Gene lists read by software from the paper's tables and supplementary files (Rummagene). Names were converted to human gene symbols, whatever the organism studied; row order is not kept.

Column: elife-94825.nxml-Table_3-Antibody
Genes (7): ACTA2, AMH, AR, BOLL, CREM, INSL3, SOX9
